Paper: PMC5787494
Gene lists read by software from the paper's tables and supplementary files (Rummagene). Names were converted to human gene symbols, whatever the organism studied; row order is not kept.

Column: oncotarget-09-622.nxml--Gene
Caption: that 88 significantly differentially expressed genes were involved in lipid metabolism (Tables 4 and **5**)  The significantly down-regulated lipid metabolism-related genes in the suspension MDA-MB-468 cellsPTGISAPOC1APOL1PCSK9A4GALTFAXDC2PNPLA3SCDFGF2DHCR7ETNK2ELOVL4FASNFADS1INSIG1EBPMVDELOVL3MVKLSSIDI1FDPSLDLRC14ORF1HSD17B11CYP27A1FDXRFDFT1GBGT1ST6GALNAC6SOAT1GGT5ISPDTECRISYNA1DHCR24LPCAT4MGST2PECRACLYSCD5NSDHLCERCAMCYP51A1ELOVL7SQLEACSS2MIFCYP7B1ALOX5PLAURTPI1PIGUCYB5R3CHPT1SC5DLACSL3PIGSPCYT2SCARB1HMGCRHMGCS1MBOAT2HSD3B7ELOVL1CATSIGMAR1
Genes (66): MGST2, HSD17B11, GBGT1, MIF, CYP51A1, SOAT1, TECR, ELOVL3, HMGCR, FAXDC2, ACLY, APOL1, CAT, CHPT1, ETNK2, ACSL3, CYB5R3, PNPLA3, SQLE, IDI1, FGF2, LDLR, ISYNA1, LPCAT4, PECR, ELOVL7, SCD, APOC1, ELOVL1, FDXR, GGT5, HMGCS1, PLAUR, FDPS, SC5D, PTGIS, CRPPA, ST6GALNAC6, EBP, PIGU, MBOAT2, LSS, SCARB1, ACSS2, INSIG1, SIGMAR1, FDFT1, NSDHL, TPI1, CERCAM, SCD5, ELOVL4, A4GALT, FADS1, DHCR24, PCSK9, PCYT2, DHCR7, MVD, CYP27A1, FASN, ALOX5, MVK, CYP7B1, PIGS, HSD3B7

Column: oncotarget-09-622-s003.docx-0-Gene
Caption: among down-regulated genes in CTCs are also decreased in suspension cells (Figure 7 and **Supplementary Table 2**)
Genes (36): LHFPL6, PDK4, MYL6, DUSP10, ATOX1, FAP, TMSB4X, IGFBP5, ZNF292, RGS10, OLFML2A, ZNF202, FGL1, ZIC2, LGALS3BP, ITGBL1, DKK1, INA, CCDC80, SLC43A1, PSME2, FOSB, FN1, DDC, PSMB8, MGST2, ID3, ISLR, ZNF680, UBE2L6, GM2A, SLC39A2, SAA1, JMY, TUBE1, RHOBTB3

Column: oncotarget-09-622-s003.docx-1-ARPC1B
Caption: among down-regulated genes in CTCs are also decreased in suspension cells (Figure 7 and **Supplementary Table 2**)
Genes (35): PPP1CA, MRPS7, ALDOA, CAVIN1, COL4A2, MARCKS, PIGS, ALOX5, C1R, ATP6V1F, PFKP, CIAO2A, SIGMAR1, QSOX1, HLA-A, FLOT2, NDUFB1, CSTB, OAT, MAPK3, LAGE3, TAGLN2, OAZ1, DPP3, GIPC1, SPINT2, HLA-C, PSMD2, UQCR10, ATP5MC3, PLIN3, NTAN1, DYNLL1, NDUFS5, ATP5MC1
